Source: Rummagene, which extracts columns of genes from supplementary tables. Genes are given as human symbols even where the study used another organism, and not in the table's order.

Genes (5): ADAMTS4, ADAMTS5, IL6, MMP13, MMP3
Column: medscimonit-26-e923386.nxml--Unnamed_0
Caption: a SYBR Green PCR kit. The primers of the targeted genes are listed in **Table 1**  Primers of targeted genesMMP3MMP13ADAMTS4ADAMTS5Collagen IIAggrecanIL-6TNF-αβ-actin

Paper: PMC7466834
